Paper: PMC10329640
Gene lists read by software from the paper's tables and supplementary files (Rummagene). Names were converted to human gene symbols, whatever the organism studied; row order is not kept.

Column: 41746_2023_863_MOESM1_ESM.pdf-10-
Caption: As depicted in Fig. 2, 40% (4 out of **1**)  SUPPLEMENTAL MATERIAL
Genes (14): RPS19, RPS5, RPS18, PSMD1, RPS26, RPS23, RPS21, RPS13, RPS24, RPS25, RPS16, RPS15, RPS20, RPS17
